Paper: PMC8963867
Source: Rummagene, which extracts columns of genes from supplementary tables. Genes are given as human symbols even where the study used another organism, and not in the table's order.

Column: fimmu-13-827760.nxml--Marker
Genes (5): CD8A, CD4, NCAM1, CD14, CLEC4C
